Paper: PMC5841439
Source: Rummagene, which extracts columns of genes from supplementary tables. Genes are given as human symbols even where the study used another organism, and not in the table's order.

Column: 41598_2018_Article_22284.nxml--Gene_in_human
Caption: evaluated whether the common splicing events were conserved in the same isoform between the Tnip**1**  Identification of the conserved splicing events between the Tnip1 KO mouse model dataset and the human psoriasis datasetABI1ARHGAP12ATP5C1CTTNDNM1LEXOC1FBLN2FNBP1GOLGA2GOLGA4MYH11MYL6MYO1BPAMSEC31ASLKSPAG9ZMYND11AXLDMKNMLXMPRIPNDRG2POSTN
Genes (24): GOLGA2, FNBP1, ABI1, FBLN2, ARHGAP12, MYO1B, ZMYND11, DNM1L, MLX, POSTN, NDRG2, PAM, SEC31A, MYL6, SLK, SPAG9, EXOC1, GOLGA4, CTTN, DMKN, AXL, MPRIP, MYH11, ATP5F1C
